Paper: PMC9120028
Gene lists read by software from the paper's tables and supplementary files (Rummagene). Names were converted to human gene symbols, whatever the organism studied; row order is not kept.

Column: 41419_2022_4931_MOESM2_ESM.docx-1-Gene; 41419_2022_4931_MOESM2_ESM.docx-2-Gene
Caption: and no difference was found between NIKβKO mice and WT littermates (Figs. 1C, D, **S1A, B**)  Supplemental Data
Genes (6): CCL2, CXCL1, CXCL10, FAS, GAPDH, INS
